Paper: PMC3448732
Source: Rummagene, which extracts columns of genes from supplementary tables. Genes are given as human symbols even where the study used another organism, and not in the table's order.

Column: pone.0045426.s003.docx-0-X_Y
Caption: subsets of TAS1R3-positive TRCs in the FuP and CvP (Figure 2; Tables S1 and **S2**)  The percentages of TAS1Rs, TAS2R13, and GNAT3 co-expression in the fungiform taste buds. The percentage values were calculated by dividing the number of cells expressing both gene X and gene Y by the number of cells expressing gene X.(DOCX)  Click here for additional data file
Genes (5): TAS1R3, GNAT3, TAS2R13, TAS1R2, TAS1R1

Column: pone.0045426.s002.docx-0-X_Y
Caption: expressed in different subsets of TAS1R3-positive TRCs in the FuP and CvP (Figure 2; **Tables S1**)  The percentages of TAS1Rs, GNAT3, GNA14, and PLCB2 co-expression in the circumvallate taste buds. The percentage values were calculated by dividing the number of cells expressing both gene X and gene Y by the number of cells expressing gene X.(DOCX)  Click here for additional data file
Genes (6): GNA14, TAS1R2, GNAT3, TAS1R3, TAS1R1, PLCB2
